Source: Rummagene, which extracts columns of genes from supplementary tables. Genes are given as human symbols even where the study used another organism, and not in the table's order.

Genes (2397): PRKCH, CCDC85A, SMPD3, NR2F6, KLK9, GRIN1, MYB, GNG7, LFNG, GNAS, TNNT2, FUT1, ERGIC1, GJA3, ADAM11, TCAF1, LIMK2, SLFN5, CENPM, PROM2, MGAT5, TOX, RAB20, DEGS2, TMEM132D, PLEKHF2, TNNI3K, UNC93B1, ZNF813, HTR1E, NWD1, TRIM75, PTPN6, PIP4K2C, GEN1, TRABD, NOM1, FGD4, SCARA3, GRM6, LAMA5, SDC4, ZNF808, KIF1C, MTHFD1L, KRT8, NMNAT3, CACNA1C, EPB41L5, GNA14, ANXA3, DHCR24, WDFY3, TBC1D14, DSN1, CLRN3, CDC42BPB, FBXO41, PROKR2, DNM3, SUN2, KCNIP1, FANCC, WT1, XYLT1, FNDC11, PLA2G2F, MOCOS, RPTOR, AHDC1, CLCN1, ALAD, CXCL12, BMF, ZFAND2B, SPRR1A, UNC5D, SRPK2, ZNF518B, ZNF540, TNNI3, IL4, LMTK1, CCDC57, RCBTB1, VAV3, CDA, HS3ST6, LRRC3B, CA10, VPS28, MSX1, CAPS, PLPP2, FGFBP2, GABBR1, WDR82, VSIG10, C10orf95, KRT72, EGFLAM, DDAH2, LPO, CPEB3, KRT18, FAM180A, CDC42BPG, NTN4, MT1F, EFCAB13, CEP41, XAB2, NEURL1B, SPAG8, TYRO3, TRPC4, CNTNAP5, KCNK15, GET4, KCNH8, SNTG2, DNAH14, ST3GAL1, ATF7IP2, MT1B, GARIN2, GRID2IP, PAWR, DDR1, ANKRD53, STK32C, SHOX2, ESYT2, RIMKLA, CD37, RTP4, KRTAP5-11, BCHE, NELL1, CCN4, TNFSF4, DAG1, SERINC2, VTI1A, TGFBR2, TNFSF11, ARHGEF16, SOX12, B3GNT3, IFI27, TMPRSS13, GORASP2, GSS, SSH3, INPP4B, ASCL1, IGFBP1, ZDHHC13, SYNE2, ZNF433, MDFI, AARD, ZNF385D, SHROOM3, NCBP3, FRMD4B, ASAH1, ITGB7, POMC, GRTP1, ZNF660, ZNF708, OAT, MED16, MCMDC2, PAH, PHGDH, IRS2, SPMIP8, CDH5, JAM3, KRT12, DDO, SEPTIN8, MCTP1, LRRC8C, BCAR1, EXD3, CPNE5, TDRD10, USP43, TRPV6, PCOLCE2, NPAS3, RREB1, NUDT16, PTPRE, GPR12, CDS1, CMKLR1, TNFRSF1B, MTIF3, TNS1, CYSTM1, MBP, RGS22, STPG1, KIRREL1, KDM3B, TBC1D1, TTC39A, CYLD, HIVEP3, CNOT12, CACNA1E, TMEM184A, STAT4, ARHGAP40, ZC3H7A, MIB2, MGMT, CDK19, IL20RB, TMEM125, CCM2, STK24, RADIL, ANGPT1, CACNG7, CLN8, CPT1A, PRAG1, PLEKHG5, CFDP1, CHST8, DSCAM, LMO7, SH2D3A, GRIK1, CDH23, RASAL1, PITPNM2, CAPN3, PRSS27, EEF1E1, CD47, SPP2, KIF1B, C8orf34, CANT1, PTK7, TRIM59, KCNK12, PCDHB1, TTC39C, TMEM132C, TMEM41A, TSTD1, KIFC2, ARHGAP22, TP53RK, PTPRN2, TBX5, EGFR, NCOR2, SH2D4A, PNKD, NIPAL4, DMBT1, AGPAT4, CMIP, SNRPE, HLA-G, RAB37, MROH6, TRIM16, NOTCH3, WFDC2, ALDOA, RNF207, RAB31, SLC16A12, MRGPRX2, CD40, SULT2B1, PLXNB2, SORT1, IRAG1, SLC51A, LRP1, SOBP, PRPH, STXBP6, CHPF, TRIML2, DAB2, HPR, EVPLL, MST1R, MAPK3, MITF, SKAP1, FBXO34, GNA13, ZNF793, CD83, ACSF3, CSRNP3, PSEN1, CCDC63, HLA-F, MYH3, PLA2G2E, ZNF334, GFRA1, IFNLR1, ITPRIPL1, DACT2, SRCIN1, LYPD6B, AFF1, FGFR2, SVOP, TRANK1, OBSCN, DYNLRB2, TSC22D4, HPF1, KRT78, CAMK1D, SLC7A11, KLHDC7A, SMC5, PRC1, MARK2, SLC17A6, VDR, PKP3, SYK, SCNN1A, TMEM88, SLC25A37, KLHL30, SGIP1, PSMB11, STMN1, LEPR, CCDC30, PLEKHB1, ZCCHC14, MYO15A, CELSR1, NOB1, CIB4, ENTPD6, SEPTIN1, NIPSNAP1, NKPD1, ATP9A, EFNA1, LRATD2, SHC1, PDGFD, TMEM132E, SEC24B, SEL1L2, PGR, FLRT2, RASSF8, TFPI2, IRF6, NT5C3A, RASSF5, SLC4A11, KCNK5, ADGRD1, NR2C1, CAPZA2, N4BP2L1, TENT4B, DST, GPR4, ZAN, CNMD, HMGCLL1, MYO1E, TTLL5, ZNF233, SAMD12, ZNF324, PRR5L, LTBP1, CDH7, NEFH, ZNF578, ACLY, OBI1, PRKCQ, SLC67A2, ZNF365, CELSR3, IMPA1, CYP27C1, SH3GL1, DLX1, ESRRG, NSMF, ANO1, KIAA0319L, CLEC4A, GLMP, FERD3L, TPRA1, GNA12, CHD2, ST7, PACSIN2, SLC2A13, CDH8, LRP1B, HTR1A, NXPH4, NFAT5, ITGB4, TTC22, KCNV1, TNFRSF13C, DNAH8, KRT19, DERA, GRIN2A, SNX8, MAP2, GALNT1, OPRD1, CLYBL, RPS6KA2, C11orf87, TEKT1, CD2AP, SESN1, KRTAP4-1, PPP2R3A, ACOXL, MEF2D, BRINP2, DCHS1, SYNE4, GCNT3, NOD2, ADRM1, RFX7, ARID3A, AGR2, SFN, KCNAB2, LIMA1, SPNS1, DAAM2, LINGO3, KRT7, SUSD3, PLEKHH1, HS3ST3B1, BTC, NEK7, NTRK2, TMOD1, ESRP1, RCAN3, RBPMS, PRKCA, DAPP1, ZC2HC1A, ZC3H12D, MACF1, IRF1, NPY5R, TUBGCP3, KRT20, EPO, RFLNB, RABGAP1L, ANKS1B, SLFN13, CTDSPL, LSR, PATE3, IQCE, NCMAP, COCH, S100A14, CCDC175, KIFC1, FBN3, MAT2B, TRPV5, JDP2, MUTYH, GSTA4, DEMA1, GDPD3, PACRG, PPT2, FBRSL1, AP1G2, HDAC4, OTUD1, IDH3A, TMT1B, BDH1, ZNF662, GSG1, ADGRG1, RAI1, IL3, TRMT11, DOK4, TOM1L1, CALCB, KRT6A, COL23A1, SLC2A1, CHRNA4, JAG2, ARRDC4, TAFA1, PATZ1, ZC3HAV1, BARX2, KCNC4, SDCBP2, PLEKHS1, CFAP299, EVA1A, LYRM1, CCDC62, ISL1, FRMPD2, TCF12, BSPRY, TBC1D24, FAM90A1, PLXDC1, DOCK2, RSAD2, JPH2, CHRM1, MCF2L, MYO5B, QPCT, WWC1, DNAJB6, STK3, GRIN2C, TMEM45B, ZNF502, NRG1, VAMP8, TRAF7, XXYLT1, HS1BP3, PHLDA2, TDRD12, ASCC2, TRIT1, PHACTR2, GCK, CYTH3, CBLC, TMEM79, SORCS3, DNAJC6, LSMEM2, NUB1, DGKA, GPATCH3, ITGB6, FHDC1, PEX26, PPP2R5C, KCNE1, NGFR, CALML5, GREM2, LY6G6C, PYCARD, NSG1, CLSTN1, ACP7, ABLIM1, KIF2A, GRB7, CLSTN2, ITPKC, TSPAN14, ALDH3B1, C1GALT1, IDUA, CASZ1, PDLIM7, GNAI3, TEF, CYB561, STARD10, NADSYN1, HEPACAM, ACER3, LRAT, HRC, DHRS3, SEMA6D, PLB1, AHSG, EFEMP1, SLC44A4, EPN3, DGKZ, THBS2, LAMC2, IQSEC1, SFSWAP, CUBN, TRIL, SP1, HSH2D, RNF39, SH3GLB2, FAM178B, ROR1, CROCC, HSPG2, CACNA2D1, SOAT2, DCTN1, FGF8, SLC1A3, ALDH3B2, KLF16, ABR, WIPI1, CSGALNACT1, FAM78A, PYROXD1, HTRA1, ANKRD6, ABCA4, CALM2, CMTM4, TNFAIP2, FHIP1A, FUT9, ADCK2, SIPA1, VWDE, FGFR1, IL38, VWA2, MOB1A, MGP, LIPH, PHF1, SYBU, SPAG17, P3H3, VTCN1, TARBP1, ELMO1, MINK1, TRAF4, PIP5KL1, KALRN, DIP2C, CLIC5, RBBP8NL, CBLN4, LNX1, COL22A1, ARHGAP31, FBN1, SRRM3, TP53I3, ZNF718, SYT10, ODAPH, KLHL29, ST6GAL1, RXFP3, MGAT4C, KRTCAP3, DRD1, GPR162, PPM1F, MAVS, STEAP4, PAPPA, ESRP2, RHCG, FAM174C, IL20RA, RUFY3, IL33R, SPTBN4, CST6, GLB1L2, KCNQ2, GALNT15, TMEM233, SLC35G1, MEIG1, PRKAG2, PCDHB6, INHBC, SRD5A2, EPB41, FADS6, OSGIN2, LGALS8, MACROH2A1, LRRN2, RASGRF2, KLK7, PLPP4, TM4SF18, BANP, S100A12, ZIM2, GRHL2, STARD7, FGL1, PARP16, ZNF93, TGFBR3, CATSPERB, TEKTL1, ADCY1, IHO1, ERG, DNAJC3, GNMT, EMILIN3, SLAMF9, WIPF1, PRMT8, CACNA2D4, RBMS3, PHACTR1, GLT1D1, ACOT2, ZNF709, TSNARE1, ATP6V0A1, H4C6, PLXNB1, PODXL, CCN5, RDH13, BRME1, FES, ARHGEF17, ZNF250, ZAR1, TRAF2, EML2, MUC16, DCDC2, GSTP1, WBP2NL, EFR3B, NSUN7, PACSIN3, NOTO, SLC11A2, BRSK2, CREBBP, APOL1, ANKFY1, GALNT8, SDR42E1, ELF3, PDGFB, ZNF768, INSL3, CD74, FBXO28, GABRG3, AURKA, CD19, PAIP1, FGFBP1, RHEB, MSRA, SLC10A4, SOX13, GABRB2, SYT13, LY6G6D, DGCR2, BMP8A, ENOX1, ZNF232, RABEP2, SPDYA, TSPAN11, FAM135B, OTOP1, TRIM42, FRK, CSDE1, TMC4, GALNT3, FHL2, RNASEH2A, KIRREL2, PKP2, OVOL2, HR, S100A10, SIGIRR, RHOU, RNF144A, GRM4, SLC24A4, PDE5A, ZNF628, PICALM, B3GALNT1, TMEM167B, ACSS3, GRK5, ZNF598, ARHGEF3, PLA2G7, KCNK1, CEP170B, TSBP1, CFAP300, NTN3, ANKRD11, TBX18, CADM2, FTH1, LLGL2, IL23A, TNFSF10, KLC1, EYA1, DPP6, ZHX2, CFAP74, SLC12A8, C1orf116, MOG, PXDC1, MX1, ADGRA3, PRRG4, TALDO1, RAB42, THADA, HSPA1B, SLCO4C1, SNX24, VWA7, TMC5, ITPRID1, SIGLEC10, MESP1, PCDH20, CREG1, H4C13, ATXN7L1, TBC1D9, LTB, IGFL1, IL4R, ENTPD3, ZSCAN31, PGS1, PRSS12, FOXJ3, NRGN, SCN4A, PEX3, MARCHF10, TENM4, BOC, MYO3B, SLC29A1, MARCHF6, MAP4K4, LGALS7B, CPA4, MERTK, NEURL3, GABRA5, ARRDC1, FZD10, LY6H, MUC1, GRIN2D, CLDN15, SIX6, CWC27, CYP7B1, ATP8B2, TTC23L, PRKCE, SLC39A12, GBP4, SCGB2A1, SLC6A18, LMF1, GXYLT1, CRELD1, TNS4, RMND5B, MMP7, SLIT2, SPMIP5, WNK2, CIROZ, TMCC2, ACAP2, ACAA1, PBX1, EPHB2, SPOCK2, IL17RC, CFAP46, CYP26B1, SDK2, C5orf52, LAMA3, NMRK2, ANKS6, ZNF609, ADRA2C, DERL1, EDN3, AMPD3, MBOAT1, ANXA11, APC2, GPR26, FOLH1, TERF1, SLC35B3, PRKACA, PLEK2, ENTPD2, UBE2E1, KSR1, POM121, BLOC1S3, SYNJ2, PTPN23, CHD7, TNFSF15, IL18RAP, SF3B6, ZKSCAN1, WDR20, CD164L2, REEP1, OR2C3, ATP2C2, EEIG2, ARVCF, ANKRD22, ASTN1, SLC6A13, SEMA4A, RUFY1, THAP3, F13A1, NRF1, CNNM2, HAS3, LAMP3, ACAP3, LYPD5, RUNX1, CYP2S1, UHRF2, IL12A, MYRIP, CYP2A13, PPP1R18, USP18, ARHGEF1, KRT85, CAPN8, LRRC4C, SEMA4B, SLC45A3, PDLIM1, C2CD4A, NDST1, LDLRAP1, ST3GAL4, PLAGL1, HDAC5, SNRNP48, LRP5, BNIPL, FGF14, MPRIP, PSTK, BRD3, LHFPL2, ASAP2, MYO18A, MBNL2, DYNC1H1, TMEM185B, AP1M2, ADPRH, BRPF3, NXN, PARP14, DAZAP1, TMEM91, ALDH1L2, CARD11, DUS1L, VARS1, ZNF525, ACTN3, TMEM62, F2RL1, SSTR4, TMEM139, IL36RN, CLNK, MPZL2, LTBP4, IL18, SIVA1, CASP10, DCBLD1, EDNRB, TBXAS1, WNT3A, CCDC40, CAMKK2, SLC8A1, SLC2A12, WSCD1, FZD6, ABI3, NRXN3, LAPTM5, SACK1F, PAK4, CAMK2G, PON2, ALOX15, RLIG1, SEPTIN9, MED9, HHIPL1, ADGRF4, WBP1L, LRRC8D, MRPS28, RINL, KRABD2, ICA1, SPINT2, CHI3L1, FZD5, DLGAP2, SNX9, ZFHX3, SMIM29, GHR, CHD3, RETREG1, ST3GAL3, CAMTA1, KRTAP4-5, LDAH, IQSEC3, TBCD, HCN4, ZNF395, CDKN2C, CLPSL1, CMTM7, SLC25A40, IVNS1ABP, IGF2BP1, GCM2, TMPRSS4, TFEB, GPR37, ADGRB1, SEMA3B, EPS8L2, SMPDL3B, BLCAP, TCF25, ESM1, OXCT1, POM121L2, SIGLEC8, ANKRD44, TMEM52, ADAMTS16, CHST3, ACVRL1, SLC22A2, PLEKHA6, VXN, VIPR2, NCEH1, CAPN1, ENO2, GLRX, CTNNA1, CD302, CRB3, TMEM200C, GUCA1A, ZFHX4, NABP2, RYR1, NAV1, PLA2G4F, SLC44A2, CHST4, EPHX1, FBLN7, FAM131B, ARHGAP25, CTNND1, KDM2A, PIEZO2, LRMDA, ASB4, COL18A1, ATP5PF, LYPD1, QTGAL, SERPINB5, CLDN7, GPNMB, NBR1, SFT2D2, THSD7B, CHMP2B, DOC2A, ALAS1, PROM1, PPCDC, CA4, SERTM1, RIPOR1, SLC6A2, ST6GAL2, EPPIN, SOX9, ATCAY, WDR27, SLC6A11, SERPINA3, ETV6, MAB21L4, GIPR, ITPKB, GLS, AFAP1L2, CCN6, SYNPR, PRSS36, B3GALT4, LMBRD1, RNF220, GSR, TPD52L2, RFX6, SNED1, SERPINB12, ATXN1, ABCG1, IRF5, MXRA7, TNFRSF10C, DPP10, PRDM2, ESYT3, AIP, NCCRP1, TMEM131L, TGM1, C1orf115, L3MBTL4, ZSCAN30, CNNM4, KDM4B, HIC2, GRAMD4, KCNJ5, MAPKBP1, NADK2, GPRC5B, ADCY8, ERICH5, PLEC, ZFYVE28, IL40, ITGB1, DTX4, PTGFRN, TRAPPC9, MAST4, SYT8, UPK3A, DRC11, SLC6A12, COX10, TMC1, IFFO2, ATP1A1, CFAP90, FAM107B, PDE3B, PC, LPAR3, B3GAT1, ADAMTS17, ZIC4, ACTN2, TLN1, MOCS1, ZNF853, ITGA6, EDIL3, DSC2, RSL1D1, ACP3, WFDC3, RHOBTB2, CLDN4, TEAD3, ASPA, RPP21, ITIH2, YPEL3, SLFN12L, CLMP, TTLL10, AP3B2, NFATC2, CACNA1I, PSMA1, GNG12, MICALL2, PRSS1, EGR4, EXOC4, TIAM1, ZFR2, SLITRK5, GRID2, PDXK, GRAMD2A, QSOX1, ARID1A, CMPK2, SH3RF1, PRICKLE2, RBL2, KRT83, TLR2, COL26A1, TMEM229B, SLC43A3, CASC3, SYTL1, PTGER3, ALOX5, PHLDB1, MRAS, CSMD1, STMN3, PLEKHG6, GRIK3, NR2E3, HSD3B7, PPARD, NEDD4L, CDH19, MARCHF9, MCOLN3, STK39, IL18R1, PER2, MACC1, FUT3, PLA2G4D, PGP, PRSS8, MUC21, BCL11B, SLC6A19, MAFA, LRCH1, LUZP1, KCTD1, COL4A2, RYK, PATJ, OR1E2, NCOA2, PDE4DIP, H2AX, ANKRD10, TSHZ2, MCCC2, CDC50B, PCOLCE, SLC13A3, LOXL2, HESX1, UBXN10, SNX32, PLD5, STIM2, TRIM44, CD68, STK25, FRMD5, ADRA2A, GPRC5A, PLEKHA4, SLC6A20, CTBP2, GALNT18, OVOL1, CLMN, ATF3, LOXHD1, HRK, RTN1, PODN, SLC12A7, RPS6KA1, CDKL1, ANO9, FMN2, SPNS2, TNXB, CPEB1, SCOC, HCAR1, COLEC10, ERC2, PRRT1, OSBPL5, SLC9A8, SMOC2, SLC25A34, CTNND2, MUC20, AUTS2, CYP24A1, TMEM51, RELL1, EVPL, ZFP37, NXNL2, MCU, FAM24B, ALKAL1, ZSCAN1, AGAP2, TENT5B, LEF1, FAM228A, PDE1C, ZNF215, KCNT2, DVL1, RHBG, SLC5A7, ZNF575, CHTF18, NHERF1, LDLRAD4, GPRIN2, SLCO3A1, COL20A1, GOLGA7B, VGLL4, SRPRB, RORA, P2RX5, KIAA1217, VWC2, STOX1, ADAMTS15, RIMBP2, KCNB1, CHST5, MYO1F, DAGLA, FAM110B, ARTN, SH2B3, BORCS5, ZFYVE16, PIGV, PAQR7, C1orf94, MYO10, SOWAHB, PARVG, CRIP2, S100A6, IL10RB, PKNOX2, SLC4A7, WNT7B, PLEKHH3, TLX2, AMOTL2, FBXL16, S100A5, ASPG, S100A9, ABCA2, SLC29A2, AQP5, TIMP2, IAH1, ITGB3, PIK3R1, KLK5, SLC16A3, C1orf87, TINAGL1, C8orf48, FAM50B, IGSF9, SACK1H, SSC5D, SYT7, PON3, ATP10A, DUSP23, PPFIBP2, BMPR1A, FXYD3, ESPN, BATF2, PIP5K1C, C4orf36, KIFC3, ADSS1, ERMP1, HACD2, ADCY6, MADD, CIT, CHD5, ARHGEF19, DGCR8, DRICH1, SLC8A2, RBFOX1, MTUS1, SLC27A3, SH3PXD2A, ANPEP, KLK6, TFAP2D, ACHE, WNT10A, TANGO6, FAM131C, AP1G1, MUC5B, TAF3, DOK5, FBXW8, FXYD5, CELSR2, SPDEF, MAP7, ZFP42, SLC35A5, TTC7A, MAD1L1, PTPRF, HIP1R, PDE4C, CDC42SE2, IER5L, PWWP2B, SYNGAP1, KCNA4, CD5L, RIPK3, SNX10, CFAP45, NOTCH4, XAF1, UNC13D, EPSTI1, GNB3, KRT16, TFCP2L1, TMEM259, NKAIN3, ZNF879, LRRC1, NEDD4, DAPK1, AKTIP, PTPN14, NCOA4, BTG3, PITPNM3, ERBB2, FNTB, CCK, PPP1R17, LPAR2, ACOT7, ADGRG6, IL11RA, LAMB3, ENTPD8, IGSF3, SCYL3, POTEC, IL27, TRPM3, MAST1, DENND1B, TMEM61, CPNE3, NEK3, HS3ST1, MFSD6L, CA14, ZSCAN18, CAST, DCAF8, TMEM151A, KDELR2, CEP44, ZNF625, RGL3, HOOK1, FTO, RCSD1, SMAD6, SLC19A3, NPHS2, MYG1, NRP1, TIPE3, ST14, NRXN1, TRIM47, ZMYND8, TGM5, RIPOR3, PHLDB3, COL8A2, ITGAE, MARVELD2, LYPD3, FAT2, ELOVL2, TRIO, CNTN1, STRBP, C11orf52, TLDC2, VWA1, SNAPC5, PDE6B, SLC17A7, IRF7, MBD3L1, KRABD3, HID1, SQOR, TDRD1, PIGR, TACSTD2, UPK3B, MAPK13, LGALS3, AKAP8, SHANK1, RASGEF1B, PDE11A, PLCXD3, ITGA2B, DBNDD1, MISP, MSI2, KIAA0040, CORO7, PLEKHA7, ADPRM, ARHGEF12, TUFT1, ZFP62, AGA, ETV7, ZNF454, CKAP4, ITGA1, TUSC1, ABCF1, CLEC16A, LIPC, SLC9A3, ZNF704, XKR4, MMP15, DLC1, GFOD1, CELF4, TMEM108, ISL2, IL17RD, NXPH1, CACNA2D2, G0S2, FOSL1, RSPO4, SLC52A3, MADCAM1, SALL1, ATP2B4, CASR, RIC3, FER1L6, GRHL3, THSD4, NECTIN2, FNBP1L, OTX2, ABCC3, GLIS1, OAS1, WNT7A, THBS4, MAFB, RBFOX3, TJAP1, LBH, LMX1A, ARHGAP9, MATCAP1, CASD1, APBA1, KCNS3, KRT80, WFIKKN1, SNRPN, RAP1GAP2, KAT8, AP3B1, FRAS1, CRTC1, ADAM8, ZNF101, ZBTB18, ZNF423, COL16A1, SRGAP3, SELENOO, KLF13, APOA5, ITGA8, P2RY2, COL11A2, TRIM61, ZFP3, MYOF, C9orf50, SLC9A2, CFAP91, CSMD2, HLA-DOB, NHSL3, PDLIM2, NTRK3, PRR5, ZFTA, RTN2, RIPK4, NEFM, DNAJC17, PANX1, CTU1, ZNF677, PGAP2, HIP1, FMN1, COMMD7, SH3BP5, MMS19, CNKSR1, B4GALT1, HSPB1, RP1, TEKT3, BTN1A1, BIK, WFDC1, EXT1, FLNC, LGALS9, MAP10, CHST6, ANKRD2, LY75, RALGPS1, GPR139, CNOT11, CFAP73, PERP, PPP2R2C, RAB19, CSF1R, GRM1, CPXM2, URGCP, DRAM1, RILP, COX17, BMPR2, ZZZ3, TTC9, JAKMIP1, VAV2, DZIP1, INF2, PCSK2, TBXA2R, ANK1, MAG, PDZRN4, SH3BP4, PARD6B, GABRD, GJB3, RGMA, FAM3B, SNX29, MAP3K8, OXTR, PRSS16, VTI1B, SERPINB1, CIMIP2C, CHMP4C, ABHD10, RIGI, TPD52L1, NEDD9, OR10H5, SEMA5A, TJP2, SLIT3, SOX1, TCAP, PTPRU, PAQR8, HCN2, TMPRSS12, FDPS, SARM1, EGLN2, ALDH3A2, PMEPA1, PSMB8, UNC45A, ABLIM2, DLL1, COMT, SYNE1, MYO5C, SMARCA4, NRROS, PYROXD2, PTK2B, ASTL, GSE1, PXN, PDZRN3, DIRAS2, ATP6V1B1, CHDH, CCR6, KCP, ARL5C, SLC9A4, TBX6, CDKN1A, NOD1, DIRAS3, C1QL2, SYT17, BICDL2, CYGB, SLC6A7, UPK1B, SYDE1, PADI2, MTMR2, CUX1, ZNF783, C12orf42, STXBP2, SEZ6L, PIK3R5, CDH3, ATP11A, GPD2, OBSL1, BCL2L10, TACR3, TMEM216, ZNF177, ANXA13, ZNF652, TRIM10, MYO3A, CYTH1, FOXI2, KSR2, RHBDL2, C1orf210, C1R, ZNF132, TRIM58, GALNT10, IL22RA1, RRM2B, TMEM74B, DDC, ARHGAP32, CLDN3, CAMP, ANXA9, CABLES1, SPINT1, ZNF34, MLPH, RASA3, RAB17, SKI, DPYSL3, MEST, MIDEAS, SLC10A2, SLC2A9, TAF1B, SYT1, TFAP2A, PLEKHA8, MATN2, C19orf25, CD81, VANGL1, PRDM6, GGA3, QSOX2, FCHO2, SHISA9, SLC35F3, RGS3, VIM, LARGE2, FAM167A, NECTIN1, TRIML1, LHFPL4, ABAT, OCA2, SORCS2, TTC21A, GAS7, SPI1, RASL11A, SOX11, SPRED2, STX2, PIP4K2B, TM7SF2, PRIMA1, WIPF3, SRMS, HEPN1, AGFG1, PNPLA2, SMARCD3, FBXO47, SIPA1L1, CXCR1, ECEL1, SDS, CCDC185, GIT2, CHRM2, NFIA, TRIM17, HSPA2, CHURC1, SPRN, STRIP1, CD1D, GABRA1, OLIG1, SLC44A3, ZNF608, PPM1H, TBC1D22A, ECHDC2, BMPER, GNE, SBF2, TUB, CGN, KCNIP4, ITGBL1, SPATA6L, CRACR2A, PRDM1, SLC22A3, ROBO1, YPEL5, ARHGAP45, HRH2, CCNJL, ZBTB9, MFSD2B, HBM, CYP4F11, NADK, DNALI1, EPB41L4A, VPS13C, RIMS1, PEA15, CR1L, ITPK1, PNLIPRP2, ORAI2, JMJD1C, TPCN1, VWF, IFT38, CLEC1A, NR1I2, FANK1, NOXO1, FAM110A, SLC6A3, MPZL3, GABRB1, KLLN, GPR39, ARAP2, ZNF282, SBF1, SHISA7, ADAM33, LGALS14, BMP7, CACNA2D3, ZNF679, ITIH5, CAMSAP3, GAS2L3, HK1, NECTIN4, GALM, GPATCH2L, PRPF18, C6orf132, SHISA5, NPAS4, GSX2, DOK7, VWA5B1, SYT16, TRIM2, ATP6V1B2, MDGA1, BTN3A1, NPC1L1, CHL1, CFB, NUDT14, CDH13, KLK10, RDX, B3GNT7, DMTN, ABCB8, TRPA1, DNAH5, KDM2B, ITSN2, MAP3K3, ADCY2, RO60, EXPH5, AGRN, LIX1L, NSD2, PPL, IRX1, PTGR1, CD8A, PDS5A, SLC29A4, SORBS2, CACYBP, POU2F3, SPOCK3, CHRM3, TIE1, HLA-A, DIXDC1, CYP11A1, STAP2, RAX2, POU4F2, MCTP2, CFAP410, ERP27, ADAP1, WLS, TASP1, TRPM2, PHTF1, TK2, TBL1XR1, DOCK6, FAM184B, OPCML, CDK18, KCNJ12, SACK1B, RNLS, ZIC2, NEK11, ANK2, CRHR2, LGTN, ST6GALNAC2, LYPD6, FRMD6, GRM5, CLIP4, AKAP12, PRKCZ, CSF3, TBKBP1, ACADL, VSTM5, INPP4A, SLC16A14, TSPYL5, FLOT1, UST, ERBB3, LAD1, CDH12, CATSPERQ, PCYT2, DIS3L, SPINT3, FAM53B, JUP, TP73, GALNTL6, FRMD4A, GNB4, TMOD3, ZYX, VWA3B, UNC5A, ILDR1, SPIRE2, DAAM1, MIMS2, MYO1D, MALSU1, CD163L1, RAB24, PSORS1C1, PENK, IL15RA, SGMS1, KRTAP1-5, KCNMB3, ARL15, NEBL, RAB22A, INPP5B, COBL, YWHAZ, PAK1, MGARP, SPRY4, ADD1, DEF6, FZD1, TMC8, LARS2, GFPT2, KEL, CBX2, PRDX5, AVPR1A, TSPAN1, SERPINF1, ZPBP, C12orf56, DENND3, LPIN3, LTC4S, FAAH, RHBDD1, DDR2, C1S, PDE4D, BAIAP2, HLA-DMA, COPB1, KLC3, CBFA2T2, EHD3, CAPZB, ITGB8, POTEA, SLC4A9, ABCB9, PRRX2, RNF43, FRAT1, SHANK2, PPM1L, NFATC1, EHD1, NAPRT, DNMT3A, SCARF1, FCHSD1, TTBK1, ZNF606, TOX3, TMPRSS3, NOL12, DEPTOR, HBP1, SUSD6, OLFM1, EPCAM, EXOG, SATB2, TRAF3, NOS3, HAPSTR1, BCL2L14, LARP1B, SVOPL, DNASE1L3, NRG3, LDB3, BOK, CCDC85C, TDRD5, PTPRT, CEMIP, AHRR, SDC1, DNAH17, ZNF536, HLA-DRB5, PIM3, PCNX2, PRR15L, ZNF471, B4GALT4, EPHA1, VPS13D, ZNF763, DOCK3, EPHB6, HLA-B, PTH1R, EFEMP2, SLC5A2, RASEF, CORO2A, NPY2R, OPA3, NDRG4, VEPH1, OR5P2, BRINP3, ZP3, STARD13, LAMB1, NCK2, LCN2, SPTBN2, PHOSPHO1, ACSM1, DNAAF3, SLC49A3, JAML, GPATCH8, C18orf32, ARHGEF10L, RFLNA, MFSD6, SHB, MAL2, IMMP2L, HVCN1, PRSS22, SPTB, THRB, CD82, SLC7A14, ME3, ARPC2, PTAFR, SLC12A6, SBSPON, RND3, CDCP2, MAEA, SMARCD2, GLS2, LIG4, GUCA2A, ZEB2, ERI3, CYP4B1, DENND1C, PXDN, STN1, MSLN, ABO, INPP5A, NBEAL1, RGL1, CDH1, ATP2A3, SFPQ, RAD52, CCDC186, TNK1, SSBP4, LRATD1, PPARGC1B, F7, BRD4, TACC2, MRC2, TAS1R2, CDC42EP4, SCN5A, MYH15, PLEKHG3, DENND2C, GYPC, ARHGAP27, RARA, KIRREL3, KLHL31, XKR8, EDN2, EHF, TOP6BL, NTM, PPP2R5A, KIF26B, SLC52A1, ESR1, JOSD1, MXD3, CCNI2, SPHKAP, ZNF827, RASGRP4, TBC1D10A, SETBP1, SLC37A1, TUBB2A, FAM131A, PCP4L1, MTOR, HAGH, GLRA3, MARVELD3, MFHAS1, GALNT12, TRPV3, DNM1, ADGRB2, KRT23, SIL1, ARHGAP24, GPR150, ITPR1, PTH2R, CCDC33, ZNF782, IGLON5, HEBP2, NCKAP5, GNPTAB, KCNQ1, SOX17, PCDHGA1, SRRM4, MYH14, SGO1, MANF, SVIL, ALOXE3, TMEM80, KDF1, HSBP1L1, NPR3, RHOD, ADGRF1, MLXIPL, CCDC149, LRRC4B, SLC7A7, GPR176, LONRF2, SULT1C3, DYNC1I1, IFT122, FLT4, SNTB1, NANOS3, TCERG1L, KCNA6, FZD7, GUCY2D, SYT12, GATA4, SHMT1, ENPP5, USP6NL, SGPL1, HLA-DQB1, PIEZO1, TMEM120B, RAB8B, LRRN1, LRRN4, FGFRL1, TC2N, EPS8L1, FGF12, INAVA, POU2F2, FUT2, DLL4, SUSD4, NAPSA, STIM1, RBM47, CYP4F2, CIMIP2A, DLG5, ZNF438, SCNN1G, RAB25, RPRM, GNB5, NEURL1, ASB1, FERMT3, NMUR1, DEUP1
Column: 42003_2019_506_MOESM2_ESM.xlsx-Data_1-Unnamed_2
Caption: From previous gene expression profiling of ovarian cancer cell lines, 306 mesenchymal and 2**1**  Supplementary Data 1-10

Genes (419): KLHL18, SLPI, CCDC28B, SNAPC2, RBM47, CRK, RHOD, OGG1, HOOK2, UCK2, GTPBP4, ARL2, CSPG4, RNF39, SNX19, DHX30, PIP4K2C, CDC42, SNRNP40, PLXNB2, RASSF7, DNAJC8, GALNT3, DHRS3, CST6, ITPKC, GSTA4, MYO6, STRADA, CLDN3, TMBIM6, CLDN7, SWAP70, GJB3, MPDZ, MBP, MMP16, SIX1, TNRC6B, STXBP1, DYNC2H1, ZNF37A, ZMYND8, CCDC106, JAM3, MPZL2, ALOX5, BAIAP2, DZIP1, EML1, SHQ1, ST3GAL4, ADAP1, PCOLCE, ANGEL2, UNC93B1, CHN1, C6orf120, MPDU1, LARS2, OSTM1, LAMA5, ESRP1, MRM3, CDS1, SYNGR2, WIZ, EGFL8, CCR10, AFTPH, POGLUT2, STMN1, TSPAN1, EPS8L2, TIMM44, TRPC1, CC2D2B, ST3GAL2, SLC39A4, ARHGAP19, B4GALT6, KIAA0040, PFN2, PRPF8, TJP3, SDAD1, YTHDF2, TTLL1, FRK, DMTN, EPCAM, DBN1, COL5A2, JADE1, PRPSAP2, KRT7, PKP3, PHTF1, SLC25A21, ELMO3, PFKM, KXD1, KLK10, NEK3, B3GNT3, RPA2, PTPN6, NAP1L1, CERK, ZFP37, MAPK7, EPPK1, F11R, GNB1, SETMAR, ANKRD26, CAPN1, PRRG2, CAMK1, RSU1, BMERB1, MAP1A, MLLT10, ZC3H12A, CENPT, PEX19, CDC123, AGR2, GPR63, EMC1, EVPL, ANXA11, KRT19, ITGB6, NDUFS2, ATP2C2, SPINT2, PTMS, RIPK4, MYO5C, SUPT16H, ANP32E, CNKSR1, KRT8, PBX3, SOX12, HNRNPC, DAXX, MANSC1, CRYBG2, NSL1, ANXA9, ZEB1, NREP, SYK, SRCAP, GATB, PGCKA1, PRR15L, PRORP, S100A9, DCUN1D4, TRIM16, PDE4A, P3H1, CEP170, MYH14, LSR, SLC37A1, SUPT3H, FOXN3, KRT23, DIXDC1, TOB1, TSPAN15, ADSL, AREG, BSPRY, CLASP2, IMPA1, DUSP4, LLGL2, RPP40, RAB17, IRF6, CBLC, EPB41L5, DIAPH1, KLF5, EFCAB14, MST1R, CD46, FBXL7, ANK2, OSBPL2, GRB7, BCL2L1, PLEKHO1, TUBA1A, ANO1, ERMP1, KLK6, SORL1, BLTP3B, EXPH5, EXTL2, TNK1, RO60, GDI2, SFN, ELF3, PLCG1, TNFAIP2, AGRN, VIM, EPN3, C1orf116, SLC22A5, PDHB, EXOSC10, JUP, TCF3, GPATCH3, PSMB5, PRRG4, SSH3, NOL9, KRT18, DSP, ST14, FGFBP1, INAVA, ATP8B2, KHSRP, SHANK2, NME4, MGST2, SYDE1, ITGB4, VAMP8, RABEP1, CAP2, PMS1, ZFTA, KLRG1, STX2, ALDH3B1, SCNN1A, DENND1B, HNRNPR, ABL1, SCEL, PGAP1, FGFR1, SOBP, SLC39A14, LAD1, SPINT1, VASH1, FKBP5, INHBB, SRM, CUL2, PIAS2, NEK1, SDC4, SEPHS1, CLDN4, MAPK13, PRSS22, ESRP2, KHDRBS1, TACSTD2, IL1R2, SACS, HMG20A, SSB, TES, MEF2C, ATP1B1, PROS1, MAP3K7, ECI2, HSF2, PRSS8, GPRC5A, DLG4, DYRK3, ELOVL4, ATP5MC2, DHODH, IL18, OVOL2, F3, PPP3CB, PTAFR, COLGALT2, EPHA1, DENND2D, LY75, EPAS1, SLC29A1, GRHL2, RNGTT, FUT1, DDR1, EPHA7, FARSA, STYK1, CPEB1, CDH2, ZNF589, THY1, DEAF1, CDH1, CARM1, SENP3, PDXK, GMEB1, FGF2, PLPP2, ARHGEF16, TBXA2R, WWC1, EPS8L1, P3H3, CACYBP, ROBO1, HOOK1, HTR7, LOC728392, CHST10, PDE3B, ATP2C1, SH2D3A, TIMM22, HNRNPU, S100A14, RAB25, SPAG1, SNUPN, KCNK1, RECK, TTC28, PERP, CNTNAP1, IL1RN, LCN2, MREG, FXYD3, GABBR1, RIOK2, CYB561, GLYR1, PPL, TINAGL1, TMEM63A, MAP7, KIAA0586, SRF, ANXA3, ACTN2, LSM2, DENND5A, MAPRE2, PHF21A, WASF3, PKP2, TUBB, TSPAN13, LGALS3, FERMT2, ERBB3, LTBR, TMC6, EXOG, CDC14B, BIK, LAMA3, ILF3, MRPS27, LAMC2, HEATR6, AURKB, DEDD, EHF, PATJ, SCLY, PPP1R8, CTSH, NEDD9, MAP3K1, EIF4G3, MTMR9, HABP4, TGFA, MYO1D, FAM234B, SOCS2, CDH3, MISP, ETV1, TMPRSS4, HS3ST1, PCDH1, RNF2, NUP98, CREM, VTCN1, TNFSF10, ARAP2, MTPAP, MUC16, POLR2A, SERPINA1, SNRPC, HDGFL3, PAFAH1B1, EZR
Column: 42003_2019_506_MOESM2_ESM.xlsx-Data_3-Supplementary_Data_3_Ovarian_cancer_EMT_signature_genes_with_EMT-correlated_DMCs_at_different_genomic_regions
Caption: From previous gene expression profiling of ovarian cancer cell lines, 306 mesenchymal and 2**1**  Supplementary Data 1-10

Genes (259): TGM2, NUMB, CNFN, LGALS1, BMP5, PLOD3, VIM, CXCL6, GATA3, ADAM9, FZD7, MGP, CAPG, FOXF1, COL1A2, PLOD1, LAMA2, SPP1, COLGALT1, ANPEP, SGCG, ENO2, PDE2A, STX2, MAF, FUCA1, HIF1A, COL12A1, PPHLN1, MMP2, COL3A1, SCRIB, LAMA1, TGFBI, CCM2, BDH2, PRRX1, LUM, MEST, SOX11, QSOX1, S1PR1, GEM, GLIPR1, SFRP1, HTRA1, FBN2, DPYSL3, TAGLN, CD44, INHBA, GPX7, COL8A2, BDNF, FSTL1, WIPF1, PDGFRB, LOX, BASP1, LATS2, CDH6, SIX3, NOTCH2, RFX3, KLF2, PTHLH, TCHH, E2F7, RARG, MYLK, IL6, LCE2A, COL5A3, FERMT2, ABI3BP, EMP3, PTK7, CRCT1, MMP14, EFEMP2, TGFB1, SOX8, COL11A1, BCL11B, PFN2, CALD1, ITGB3, PODXL, COL7A1, PTPRO, COL4A1, MMP3, FSTL3, MATN2, COL5A2, ACADVL, CCN1, LAMC1, DST, SPRR3, ECM1, TPM2, FBLN2, SGCB, MSX1, DAB2, SMO, TGFBR3, ITGA2, THBS1, SGCD, FZD8, FAS, GADD45B, COL4A2, LAMA3, RGS4, PDX1, VEGFC, FBN1, PMEPA1, DLX3, BMP1, COL6A3, THY1, SDC4, RARB, TFPI2, PVR, EHF, PLAUR, IGFBP2, TOLLIP, TNFAIP3, PPIB, MFAP5, CDH11, WNT5A, DCN, FAP, DEUP1, VCAN, COL16A1, SEC24B, PCOLCE2, ITGAV, SPARC, ID2, MATN3, CXCL12, IL15, MREG, THBS2, COL5A1, HYDIN, FBLN5, ACTA2, TPM4, ARID4A, VEGFA, SNAI2, CRLF1, LAMC2, DKK1, SERPINE2, WT1, SPRR2E, MEF2C, ZNF703, UPK1A, NT5E, OXTR, COL1A1, ITGA5, CDH2, PMP22, POSTN, RHCG, LATS1, PGK1, PDLIM4, CXCL8, TPM1, NID2, NEUROD1, SCG2, CAP2, CXCL1, INSM1, APLP1, CADM1, SLIT2, RHOB, HNRNPH3, GPC1, TNC, CITED1, SPOCK1, SERPINE1, FMOD, KRT17, ELN, FOXJ1, GADD45A, TGFB1I1, LRRC15, GREM1, COMP, CD59, MCM7, VCAM1, POU4F3, MMP1, PLOD2, PAX6, IL32, ITGB5, EDIL3, LRP1, GAS1, COPA, ADAM12, TNFRSF11B, PTX3, FN3K, ITGB1, FOXC2, IQGAP1, CTHRC1, LOXL2, IGFBP4, MYL9, FN1, FBLN1, LCE6A, ATRX, FGF2, SNTB1, SDC1, GJA1, NTM, SIX1, CCN2, COL6A2, EREG, SLIT3, LOXL1, AREG, SERPINH1, EDNRB, NNMT, GLI3, RFX6, SFRP4, LCE2C, PCOLCE, IGFBP3, P3H1, KRT3
Column: 42003_2019_506_MOESM2_ESM.xlsx-Data_4-Unnamed_1
Caption: From previous gene expression profiling of ovarian cancer cell lines, 306 mesenchymal and 2**1**  Supplementary Data 1-10

Genes (304): SMAD5, BMPR1A, PBX3, SMC3, CDX2, BCOR, FOXA1, ZBTB33, CEBPD, ERG, RUNX2, ATF1, POU5F1, CDK8, E2F6, ELF1, FOS, SREBF1, ZNF24, LMO2, SP2, ESR1, GATA2, KDM4C, TLE3, NFYA, REST, KLF13, ELK1, KLF4, IRF1, BHLHE22, MLLT1, ELF3, KDM5B, E2F1, JMJD1C, MYB, SOX6, TBP, ZBTB7A, ASCL1, BCL11A, SRF, ETV4, ARID2, FOXP1, MED1, HBP1, PAX5, ARID1A, DPF2, EED, CDK9, NKX2-2, TAF7, THAP1, BACH1, NKX2-1, ZFX, RAD21, TCF3, RARA, ARRB1, NR2C2, ETV6, GSPT2, SMARCB1, TBL1XR1, NFE2L2, CCNT2, MAFK, RUNX1, AR, NCOA1, NFYB, SOX2, ESRRA, CUX1, KDM5A, ZNF207, SAP30, PIAS1, SOX9, NCOA2, CREB1, GATA4, ATF7, KLF5, CHD8, ZMYND11, BCL3, JUNB, HCFC1, TOP1, GATA3, TRIM22, CBX3, MITF, ETS1, BCL6, MYOD1, HSF1, VDR, ZNF750, KLF9, TAF1, TCF7L2, JUND, RNF2, ARNT, MAFB, JUN, MTA2, STAT1, SETDB1, SFMBT1, PROX1, AFF4, CTNNB1, CTBP2, ARID1B, KDM6B, NFRKB, RUNX3, CSNK2A1, MBD1, EBF1, ZEB1, MED26, HNF4A, PGR, ZHX2, CBX2, NKX3-1, NRF1, TBX21, JARID2, BRD4, SREBF2, FLI1, DEK, IRF4, USF2, KDM4B, EGLN2, HNF4G, ZFP36, STAT5B, EGR1, POU2F2, MBD2, MXI1, ZNF143, CHD2, SMAD3, NFATC1, XBP1, GRHL2, NRIP1, SUZ12, STAT3, NANOG, ATF2, MBD3, RBPJ, EP300, OCA2, BCLAF1, CTBP1, SNAI2, PKNOX1, TP63, CXXC4, PML, SP4, IKZF1, STAG1, ZNF175, UBN1, RFX5, HMGN3, TAL1, TBL1X, NR5A2, MAZ, TRIM28, FOSL2, ARID3A, RXRA, CTCFL, MAF, PHF8, ZNF263, BHLHE40, CHD7, MTA1, CREB3L1, PRKDC, SMARCA4, ATF3, BRD2, GATA1, MAFF, CDK6, PCGF2, NFKB1, TFAP4, ETV1, RELA, NCOA3, CTCF, TCF12, EZH2, DAXX, RCOR1, NR1H2, YY1, CREBBP, NIPBL, USF1, ZHX1, ELL2, NCOR2, TFAP2A, GTF2F1, UBTF, MYCN, PDX1, TARDBP, NFE2, PBX2, FOXA2, MYNN, FOXM1, NEUROD1, NR2F1, MIER1, HDGF, MAX, NR2F2, CDK7, E2F4, TAF3, TRIM24, HDAC2, GFI1B, CHD1, NFIC, NBN, HDAC8, KLF1, NR3C1, NOTCH1, TCF4, TFAP2C, SMARCC1, CREM, TWIST1, KDM4A, TP53, SMC1A, SIX5, RUNX1T1, BRD3, ZBTB11, ID3, ZNF217, FOXO1, GABPA, CEBPA, MNT, MYC, CEBPB, EZH1, SPI1, KDM1A, GTF2B, BRD1, KLF6, BRCA1, PRDM14, ASH2L, HDAC1, NELFA, ZEB2, SP1, PPARG, HNF1B, FOXK2, GATA6, HEXIM1, TEAD1, ZKSCAN1, RBBP5, CBFB, CBX1, TEAD4, HIF1A, CBFA2T2, IRF2, SIN3A, MTA3, NR2F6
Column: 42003_2019_506_MOESM2_ESM.xlsx-Data_5-Supplementary_Data_5_Enrichment_of_EMT-correlated_DMCs_in_ChIP-seq_database_ReMap_2018_v1_2
Caption: From previous gene expression profiling of ovarian cancer cell lines, 306 mesenchymal and 2**1**  Supplementary Data 1-10

Paper: PMC6656769 (part 1 of 2)
